Source: Rummagene, which extracts columns of genes from supplementary tables. Genes are given as human symbols even where the study used another organism, and not in the table's order.

Genes (8): CALN1, CDH8, CLVS2, KALRN, NEFL, RPL13, SV2B, SYT13
Column: v1.xml-Table_II-Target

Paper: PMC10832608
